Paper: PMC9089908
Gene lists read by software from the paper's tables and supplementary files (Rummagene). Names were converted to human gene symbols, whatever the organism studied; row order is not kept.

Column: fcell-10-903781.nxml--PRR
Caption: 1. And some agonists of these nucleic acid-sensing pathways are already in clinical trials (**Table 1**)  Summary of clinical trials of nucleic acid-sensing pathways-related agonistsSTINGTLRTLR3TLR7TLR7/8TLR8TLR9
Genes (5): TLR7, TLR8, TLR9, STING1, TLR3
